Paper: PMC12824264
Source: Rummagene, which extracts columns of genes from supplementary tables. Genes are given as human symbols even where the study used another organism, and not in the table's order.

Column: 41467_2025_67531_MOESM4_ESM.xlsx-qPCR_primers-Gene_Human
Genes (11): BMPR2, B2M, ACVRL1, ID1, HPRT1, ACVR2A, ACVR2B, GAPDH, TGFBR2, NOG, ADAMTSL2
